Paper: PMC3866498
Source: Rummagene, which extracts columns of genes from supplementary tables. Genes are given as human symbols even where the study used another organism, and not in the table's order.

Column: 1476-4598-12-165.pdf-0-Gene_symbol
Genes (15): EIF2S1 TPM4 YWHAE YWHAB EIF3I TCP1 SERPINB1 DDAH1 CAPZB ANXA3 AHCY PPP2CB PPA1 SFN PSME3
